Paper: PMC10266291
Source: Rummagene, which extracts columns of genes from supplementary tables. Genes are given as human symbols even where the study used another organism, and not in the table's order.

Column: pjm-72-2-pjm-2023-015.pdf-3-Unnamed_0
Genes (7): ABLIM3, MICAL3, PGF, RALBP1, TFPI2, TNS1, TNXB

Column: pjm-72-2-pjm-2023-015.pdf-4-Genes; pjm-72-2-pjm-2023-015.nxml--p
Caption: shown in Table I. KEGG, Wikipathways, Reactome, and BioCarta pathway analysis are depicted in **Table II**  Pathway enrichment analysis of co-DEGs of COVID-19, COPD and PA5.21E-03RALBP1/PGFTNXB/PGFRALBP1TNXBGBP3ABLIM3PGF5.06E-03ARSETNS11.09E-034.39E-03
Genes (7): ABLIM3, ARSL, GBP3, PGF, RALBP1, TNS1, TNXB
